Paper: PMC13464625
Source: Rummagene, which extracts columns of genes from supplementary tables. Genes are given as human symbols even where the study used another organism, and not in the table's order.

Column: v1.xml-Table_1-Target; v2.xml-Table_1-Target
Genes (6): SERPINC1, PCSK9, HAO1, APOC3, TTR, ALAS1
